Gene lists read by software from the paper's tables and supplementary files (Rummagene). Names were converted to human gene symbols, whatever the organism studied; row order is not kept.

Genes (15): BCCIP, BTG1, CASP7, CCR10, CDC37, FAM3C, FEM1B, HDAC3, PSME1, PYCARD, RAD51B, RPS12, SDHB, UCHL5, WHR1
Column: 0100-879X-bjmbr-45-03-273.pdf-4-Gene

Paper: PMC3854201
